Gene lists read by software from the paper's tables and supplementary files (Rummagene). Names were converted to human gene symbols, whatever the organism studied; row order is not kept.

Genes (5): SLC2A9, ADA, ABCG2, PRPS1, OCLN
Column: ab-23-0364.nxml-Table_2-Gene_name

Paper: PMC11065707
